Gene lists read by software from the paper's tables and supplementary files (Rummagene). Names were converted to human gene symbols, whatever the organism studied; row order is not kept.

Genes (373): AATF, ABCF1, ADAT1, AFF4, AGO1, AGO2, AHDC1, ALKBH1, ALKBH5, APEX1, ARID1B, ARID2, ARID3A, ARNT, ATAD3A, ATF4, ATF6, ATF7, BAZ2A, BCL3, BHLHE40, BORCS8, CBX8, CC2D1A, CCAR2, CCDC6, CCNT2, CDC40, CEBPB, CEBPZ, CENPT, CENPX, CHCHD3, CHD2, CHD4, CHTOP, CPSF1, CPSF3, CPSF4, CPSF6, CPSF7, CSTF2T, CTBP1, DBP, DDIT3, DDX1, DDX51, DHX30, DICER1, DIS3L2, DMAP1, DMTF1, DPF2, DROSHA, DZIP1, EEA1, EEF2, EHMT2, EIF3A, EIF3G, EIF3H, EIF4A3, ELK3, ERF, ETV6, EXOSC5, EZH2, FAM120A, FASTKD2, FASTKD4, FBL, FBXL19, FIP1L1, FKBP4, FLYWCH1, FOSL2, FOXP4, FUBP3, FXR2, GABPA, GATAD1, GEMIN5, GLMP, GLYR1, GRSF1, GRWD1, GTF2A2, GTF2B, GTF2E2, GTF3A, HBP1, HDAC1, HDGF, HLTF, HMG20A, HMGA1, HMGXB3, HNRNPA1, HNRNPC, HNRNPH1, HNRNPK, HNRNPL, HNRNPUL1, IMP3, IRF9, JUND, KAT7, KAT8, KDM1A, KDM3A, KDM4B, KDM5A, KDM5B, KHDRBS1, KHSRP, KLF16, KMT2B, LARP4, LARP7, LCOR, LIN28B, MAF1, MATR3, MAX, MBD1, MBD2, MCM2, MCM7, MEF2D, METTL1, METTL3, MLLT1, MLLT10, MORC2, MTA1, MTA2, MTERF2, MTERF4, MYC, NCBP3, NCOA2, NELFE, NEUROD1, NFE2L1, NFXL1, NFYC, NIP7, NOP56, NOP58, NR1H2, NR2F6, NRF1, NUDT21, NUFIP1, NXF1, PABPC4, PABPN1, PAXIP1, PCBP1, PCBP2, PHB2, PHF21A, PHF5A, POGK, POGZ, POLR2G, POLR2H, POLR3A, POU2F1, PPIG, PPIL4, PRDM10, PREB, PRKRA, PRMT3, PRMT5, PTBP1, PUM1, PUS1, PYGO2, RAD21, RBFOX2, RBM15B, RBM22, RBM5, RCOR1, REL, RELA, REPIN1, RERE, REXO4, RFX5, RFXANK, RFXAP, RNF187, RNF2, RPS10, RPS11, RPS6, SAFB2, SALL1, SAP30, SBDS, SDAD1, SF3B1, SF3B4, SFPQ, SIN3A, SIN3B, SIRT6, SMAD2, SMAD3, SMARCA4, SMARCA5, SMARCC2, SMNDC1, SND1, SNIP1, SNRNP70, SRF, SRRM4, SRSF3, SRSF9, SSRP1, STAT6, SUB1, TARBP2, TARDBP, TBL1XR1, TCF3, THAP7, THRA, TMF1, TRIM24, TRIM28, TRIP13, TSC22D4, U2AF2, UBTF, UCHL5, USF1, UTP18, WDR33, WDR43, WIZ, XRCC5, XRN2, YEATS2, YEATS4, YTHDC2, YTHDF2, YWHAG, ZBED4, ZBED5, ZBTB10, ZBTB17, ZBTB25, ZBTB26, ZBTB3, ZBTB38, ZBTB40, ZBTB49, ZBTB5, ZBTB7B, ZBTB9, ZC3H11A, ZC3H7B, ZFP36, ZFP36L1, ZFP37, ZFP41, ZFP91, ZHX3, ZIK1, ZKSCAN8, ZMAT3, ZNF12, ZNF134, ZNF138, ZNF142, ZNF143, ZNF146, ZNF148, ZNF160, ZNF17, ZNF180, ZNF184, ZNF205, ZNF221, ZNF232, ZNF234, ZNF239, ZNF24, ZNF251, ZNF274, ZNF280B, ZNF280D, ZNF281, ZNF296, ZNF3, ZNF316, ZNF318, ZNF326, ZNF329, ZNF331, ZNF337, ZNF347, ZNF384, ZNF395, ZNF407, ZNF414, ZNF430, ZNF431, ZNF441, ZNF460, ZNF468, ZNF484, ZNF485, ZNF503, ZNF511, ZNF512, ZNF513, ZNF530, ZNF547, ZNF549, ZNF564, ZNF567, ZNF569, ZNF57, ZNF570, ZNF571, ZNF574, ZNF583, ZNF589, ZNF592, ZNF598, ZNF607, ZNF616, ZNF622, ZNF644, ZNF660, ZNF670, ZNF687, ZNF691, ZNF696, ZNF697, ZNF700, ZNF703, ZNF704, ZNF707, ZNF740, ZNF747, ZNF761, ZNF766, ZNF768, ZNF775, ZNF776, ZNF777, ZNF778, ZNF780A, ZNF784, ZNF790, ZNF800, ZNF827, ZNF865, ZRANB2, ZSCAN12, ZSCAN22, ZSCAN25, ZSCAN29, ZSCAN32, ZSCAN5A, ZSCAN9
Column: 41588_2026_2758_MOESM3_ESM.xlsx-Table_3-Supplementary_Table_3_APA_regulator_identification_based_on_regression_analysis

Genes (49): A1CF, CELF4, CELF5, CELF6, CPEB2, DAZAP1, FMR1, FUS, FXR1, FXR2, HNRNPA1, HNRNPA2B1, HNRNPH2, HNRNPK, HNRNPLL, IGF2BP2, IGF2BP3, KHDRBS1, KHDRBS2, KHDRBS3, LIN28A, MATR3, MSI1, PABPC4, PABPN1, PCBP1, PCBP2, PTBP1, RBFOX1, RBM28, RBM3, RBM42, RBM46, RBM5, RBM6, RBMS1, RBMS3, SFPQ, SNRNP70, SRSF1, SRSF2, SRSF9, TARDBP, TIA1, U2AF2, YBX1, YBX2, ZC3H14, ZCRB1
Column: 41588_2026_2758_MOESM3_ESM.xlsx-Table_6-Unnamed_3

Genes (94): AQR, ARNT, ASH2L, ATF6, BAZ2A, CCNT2, CHD1, CSTF2T, DDX55, DDX59, DHX30, DPF2, DROSHA, DZIP1, ELAC2, FAM120A, GATAD1, GEMIN5, GLYR1, GTF2F1, HDAC1, HMGXB4, HNRNPK, IGF2BP2, ILF3, IRF9, KDM3A, LCORL, MBD1, MLLT1, MTF2, NFAT5, NRF1, PABPC4, PAXIP1, PCBP1, PHF5A, POLR2G, POU2F1, PRPF4, PUM1, RBFOX2, RBPJ, RREB1, SAP130, SIN3A, SKI, SKIL, SMAD5, SMAD7, SMARCA4, SND1, THAP7, TIGD6, TRA2A, TSC22D2, UCHL5, XRCC6, XRN2, YBX3, YEATS2, ZBTB17, ZBTB20, ZBTB40, ZBTB42, ZBTB7B, ZEB2, ZFP36, ZFP91, ZMAT3, ZNF142, ZNF148, ZNF160, ZNF24, ZNF331, ZNF384, ZNF430, ZNF460, ZNF501, ZNF546, ZNF563, ZNF564, ZNF619, ZNF687, ZNF713, ZNF776, ZNF784, ZNF790, ZNF792, ZNF865, ZSCAN25, ZSCAN29, ZSCAN9, ZXDC
Column: 41588_2026_2758_MOESM3_ESM.xlsx-Table_13-Unnamed_3

Genes (925): AACS, AADAT, AAGAB, ABCA8, ABCB9, ABCC4, ABHD11, ACAA2, ACAD9, ACADM, ACADS, ACADVL, ACAN, ACAP2, ACAT2, ACE, ACOT11, ACOT8, ACSF3, ACSL1, ACSS1, ACTR1B, ADA, ADAM22, ADAP1, ADCY3, ADD1, ADH5, ADI1, ADK, ADORA1, AGAP9, AGL, AGPAT5, AGPS, AGT, AHI1, AIF1L, AK5, AKAP12, AKAP13, AKR1B1, AKR1C2, AKR1C3, ALCAM, ALDH16A1, ALDH5A1, ALDH6A1, ALDH7A1, ALDH9A1, ALG8, AMACR, AMPD3, ANKRD29, ANKRD45, ANXA11, AP1G1, AP3B1, AP3B2, AP3D1, AP4E1, APOD, APOL2, ARB2A, ARHGAP25, ARHGEF10, ARHGEF37, ARHGEF40, ARL3, ARMC8, ARSA, ARSB, ART3, ARVCF, AS3MT, ASAH1, ASAP2, ASAP3, ASS1, ATE1, ATG4B, ATG7, ATIC, ATP5IF1, AVEN, B3GAT3, BAG5, BAIAP3, BBOX1, BBS9, BCAN, BDH1, BDH2, BHMT, BKGD, BNIP3, BRI3BP, BTN2A1, BTN3A3, C11orf96, C19orf12, C1QBP, C1orf198, C1orf50, C9orf78, CA8, CAB39L, CABLES2, CAMKK2, CAMLG, CAND2, CANX, CASP9, CAST, CBR1, CCDC127, CCDC174, CCDC177, CCDC25, CCDC88A, CCDC90B, CCDC91, CCDC92, CCDC93, CCZ1B, CD14, CD200, CD274, CD2AP, CD38, CD53, CD55, CD82, CDC16, CDS2, CENPV, CES1, CFHR1, CHCHD2, CHKB, CHMP1A, CISD1, CISD2, CLCC1, CLCN3, CLIP2, CLIP4, CLN5, CMBL, CMC2, CNDP2, CNN2, CNTN2, CNTN5, COA6, COBL, COG6, COG7, COLGALT2, COMTD1, COQ5, COQ6, COQ7, COQ9, CORO1C, CORO2A, CORO7, COTL1, COX15, COX7A2L, CPLX1, CPM, CPNE1, CPNE2, CPNE7, CPT1C, CPT2, CRABP1, CRELD2, CROCC, CRTAC1, CRYBG3, CRYZ, CSDC2, CSE1L, CSRP2, CSTB, CTNNAL1, CTPS1, CTSB, CTSD, CTSH, CTSZ, CWF19L1, CYB561, CYBRD1, CYP2D6, CYP7B1, CYSTM1, D2HGDH, DAGLB, DBN1, DCAKD, DCPS, DCUN1D2, DCXR, DDAH1, DDAH2, DDHD1, DDT, DDX18, DDX51, DECR1, DECR2, DENND5B, DGKB, DGKE, DHCR7, DHRS1, DHRS4, DHRS7, DIP2A, DIS3L2, DISC1, DISP2, DLGAP2, DNAJA1, DNAJC6, DNM1, DOCK7, DOCK9, DPP7, DPYSL4, DPYSL5, DRG2, DSTYK, DTYMK, DUSP19, DUSP3, DYNC2H1, EARS2, ECM1, EEA1, EEF1E1, EEFSEC, EFCAB7, EFEMP1, EGFR, EGLN1, EIF1B, EIF2A, EIF2AK4, EIF2B3, EIF4E3, ELMOD1, ELP2, ELP3, EMC1, EMILIN2, ENDOD1, ENDOG, ENPP4, ENPP6, ENTPD3, EOGT, EPB41L2, EPDR1, EPHA5, EPHB2, ERAP1, ERAP2, ERC1, ERCC2, ESD, ETFA, ETFB, ETFDH, ETHE1, EVI5, F13A1, FAAH, FABP1, FAH, FAHD1, FAHD2B, FAIM, FAM107B, FAM114A1, FAM114A2, FAM120B, FAM162B, FAM177A1, FAM185A, FAM221A, FARP2, FARS2, FAS, FBLL1, FBLN1, FBLN7, FBXL18, FBXO6, FBXO7, FER, FERMT2, FGGY, FKBP9, FN3KRP, FOXRED1, FPGT, FTSJ3, FUT8, FYCO1, GAA, GALM, GALNT16, GANAB, GAPDH, GAS2L1, GBA2, GCLC, GCLM, GDAP1, GDPD1, GFM2, GFRA1, GGA3, GGCT, GGPS1, GLB1, GLIPR2, GLO1, GLRX, GLS, GLTP, GLUD1, GMPPB, GNAQ, GNB1L, GNPDA1, GOLGA7, GOLM1, GOPC, GOSR2, GPC5, GPHN, GPNMB, GPR171, GPR180, GRHPR, GSS, GSTM2, GSTM3, GSTM5, GSTP1, GSTT2B, GTF2H2, GTF2I, GTPBP10, H6PD, HAGH, HBS1L, HDDC2, HDGF, HDHD2, HDHD3, HEATR5A, HEBP2, HHATL, HID1, HINT3, HIP1R, HLA-B, HLA-DRB1, HLCS, HMBS, HMGCL, HOGA1, HOOK1, HP, HRAS, HS1BP3, HS6ST3, HSD17B12, HSD17B4, HSD17B7, HSPA1B, HTATIP2, HTT, HYI, IBA57, ICA1L, IDH3A, IDUA, IFI16, IFIT5, IFT27, IGF2R, IGFBP7, IGLON5, INA, INPP1, INPP4A, INPP4B, INPP5A, IQGAP1, ISOC1, ITGA6, ITGB1BP1, ITM2C, ITPR2, JAM2, KATNAL1, KBTBD3, KCNC3, KCNIP2, KCNK15, KCNN3, KCNQ2, KCTD10, KHK, KIAA0930, KIF1A, KIN, KNG1, KPNA1, KRR1, L2HGDH, LACTB2, LAMB1, LANCL1, LARS1, LARS2, LGALS3, LGALS8, LIME1, LIMS1, LIN7A, LLGL1, LMAN1, LMBRD1, LMCD1, LMOD1, LMTK1, LNPEP, LONP1, LPIN1, LRFN2, LRIG1, LRPAP1, LRPPRC, LRRC57, LRRC8A, LRRC8C, LRRFIP1, LRRK2, LRRTM3, LSM1, LSM6, LSP1, LSS, LXN, LY6H, LYPLAL1, LYRM2, LYRM4, LYRM9, LYSMD2, MACROD2, MADD, MAGI3, MAN1B1, MAP1LC3A, MAP6, MAPDA, MAPK10, MAST4, MATN2, MBLAC1, ME1, ME2, ME3, MECR, MERTK, MGMT, MGST1, MGST2, MICU1, MICU3, MIF, MIPEP, MIX23, MKRN2, MLF1, MOGS, MOXD1, MPP7, MPPED2, MPST, MPZ, MRAS, MRI1, MRPL39, MRPS30, MSTO1, MTAP, MTFMT, MTG2, MTHFS, MTMR7, MTPAP, MTRF1L, MTURN, MTX3, MXD3, MXRA7, MYH14, MYO6, MYOM2, NAGK, NAPB, NAPG, NARS2, NASP, NAV1, NCK1, NDRG4, NDUFA6, NDUFAF1, NDUFAF4, NDUFAF5, NDUFS1, NEK1, NEK4, NFX1, NIPA1, NIPSNAP3B, NIT2, NME1, NME7, NMRK1, NPIPB15, NPIPB2, NPIPB6, NQO2, NSF, NSUN2, NSUN5, NT5C, NT5C1A, NT5C2, NT5C3A, NT5C3B, NT5DC3, NT5E, NTPCR, NUBPL, NUCLEOLIN, NUDCD1, NUDCD3, NUDT12, NUDT5, NUDT6, NUMB, NUP210, NUP93, NXN, OGN, ORAI2, ORC4, OSBPL11, OSBPL1A, OSCP1, OSGEP, OXLD1, P4HB, PACS1, PACSIN2, PAG1, PAK4, PANK2, PAWR, PCBD1, PDCD6IP, PDE1A, PDE1B, PDE1C, PDE2A, PDIA3, PDIA4, PDK1, PDK2, PDLIM2, PDLIM3, PDLIM4, PDXK, PENK, PEX6, PFKP, PGD, PGM2, PGM2L1, PGS1, PHGDH, PHLDA3, PHOSPHO2, PHYHD1, PICK1, PIK3CD, PIP4K2A, PIP4K2C, PISD, PITPNC1, PKIB, PLCL2, PLD1, PLD2, PLEKHA1, PLEKHB1, PLEKHD1, PLEKHG5, PLIN3, PLSCR1, PLTP, PLXNB2, PLXND1, PNKD, PNPLA7, POLR2E, POLR2M, PON2, POR, PPA2, PPAT, PPCDC, PPFIBP1, PPIE, PPIF, PPIL6, PPM1A, PPOX, PPP1R16A, PPP2R5A, PPP6R2, PRDX1, PREP, PRKCD, PRKG1, PRKRA, PRPSAP1, PRR18, PSMD5, PSMG1, PTER, PTGR2, PTK2B, PTPN1, PTPN18, PTPRJ, PTRH1, PUSL1, PYGM, QPCT, QPRT, QRSL1, RAB23, RAB24, RAB27B, RAB37, RAB3C, RAB3IP, RAB5A, RAB8A, RABEP1, RABEPK, RAPGEF3, RARS2, RASA2, RBBP9, RDH13, RELL1, REPS1, RGMA, RHBDF1, RHOT2, RHPN2, RIPK2, RLBP1, RMDN1, RMND1, RNF141, RNF150, RPA1, RPA2, RPL13, RPS23, RPS26, RRAS2, RRM1, RSU1, RTF1, RTN4, RWDD2B, S100A1, S100A10, S100A13, S100B, SAMHD1, SARDH, SART3, SAT2, SBF1, SCAMP5, SCCPDH, SCFD1, SCP2, SCRG1, SCRN3, SDF4, SDHA, SDK2, SDSL, SEC23B, SELENBP1, SEMA4D, SERGEF, SERPINB1, SESTD1, SET, SFXN4, SGIP1, SGTB, SH3BGRL2, SH3GL2, SH3PXD2B, SHMT1, SIDT1, SIDT2, SIRT3, SKIC3, SKIC8, SLC13A5, SLC15A2, SLC1A1, SLC1A4, SLC20A2, SLC24A2, SLC25A22, SLC25A24, SLC25A27, SLC25A29, SLC25A33, SLC27A2, SLC30A9, SLC33A1, SLC38A3, SLC39A6, SLC41A3, SLC6A12, SLC6A7, SLC7A6, SLC7A6OS, SLC7A8, SMG6, SMIM20, SNAP91, SNCG, SND1, SNPH, SNRPB2, SNUPN, SNX15, SNX16, SNX18, SNX19, SNX25, SNX29, SNX32, SNX6, SPAG7, SPATA20, SPCS3, SPECC1, SPTLC1, SRI, SRPK1, SRR, STAMBPL1, STAT6, STAU1, STEAP2, STIM1, STMN4, STX2, STX4, STX6, STXBP5, STXBP5L, STXBP6, SUCLG2, SULT1A1, SUMF2, SURF1, SUSD2, SUSD5, SV2C, SVBP, SVIP, SWAP70, SYK, SYNJ2, TAB1, TAMM41, TAPT1, TATDN2, TAX1BP1, TAX1BP3, TBC1D1, TBC1D4, TBCD, TDRD3, TDRKH, TECPR2, TEFM, TESC, TFB1M, TFG, TGOLN2, THG1L, THNSL2, THOC6, THOP1, THRAP3, THUMPD1, THUMPD3, TIMCC, TIMM21, TKT, TMA7, TMBIM4, TMCC3, TMED8, TMEM120B, TMEM132E, TMEM160, TMEM163, TMEM165, TMEM177, TMEM179B, TMEM191B, TMEM191C, TMEM229A, TMEM231, TMEM245, TMEM38A, TMEM51, TMEM65, TMTC4, TMX4, TNC, TNFAIP2, TNS1, TNS3, TOM1L2, TP53I3, TPBG, TPD52, TPD52L2, TPI1, TPMT, TPP1, TPP2, TRAF3, TRIM2, TRIM4, TRPV2, TSPAN14, TSPAN15, TSPAN2, TSPAN5, TSPAN9, TSPO, TST, TSTD1, TTC19, TTC5, TXNL4A, TYMP, TYW5, UBASH3B, UBE2E2, UBXN2B, UCHL3, UCKL1, UFSP2, ULK3, UNC5C, UPF3A, UQCC6, USP47, USP8, UVRAG, VAMP1, VAPB, VASN, VIPAS39, VPS13A, VPS4A, VPS53, VWC2L, WASHC1, WDR12, WDR18, WDR41, WDSUB1, WFS1, WIPF1, WIPI1, XRCC1, XYLB, ZC2HC1A, ZNF30, ZNF568, ZNF880, ZNG1B
Column: 41588_2026_2758_MOESM3_ESM.xlsx-Table_15-Unnamed_1

Genes (15): APOC2, C1S, CCNE2, CD320, CEBPZOS, CHD4, CISD1, HLA-DRB1, KANSL1, NT5C3A, PLEKHA1, PNRC2, SRSF10, SUPT4H1, TRAPPC6B
Column: 41588_2026_2758_MOESM3_ESM.xlsx-Table_17-Unnamed_2

Genes (11): C1S, CD320, CEBPZOS, CHD4, CISD1, KANSL1, NT5C3A, PLEKHA1, PNRC2, SRSF10, SUPT4H1
Column: 41588_2026_2758_MOESM3_ESM.xlsx-Table_18-Unnamed_1

Genes (106): ACIN1, ACTR10, ADD3, ALDH7A1, ANKRD36, AP3B2, APEH, ARIH2, ARL17B, ARPC1B, ARSA, ATOSA, AVL9, BUD23, C1S, CAB39L, CADPS, CATSPER2, CC2D2A, CD47, CFDP1, CISD1, CISD2, CIT, CLN3, COG8, CPEB1, CPNE1, CSE1L, CTSB, CTSF, CZIB, DARS1, DBN1, DNAJB12, FAU, FBXO36, GOLGA6L4, GOLGA6L9, GRIA4, GTF2I, HEMK1, HLA-C, HSPA4, JPH4, KANSL1, KCNJ3, KLC2, LIN54, LRRTM4, MACF1, MAPK9, MDM4, MIER1, MLF1, MTCH2, NDRG4, NDUFA13, NDUFS2, NPIPB6, NRDC, NRIP3, NSUN5, NTRK3, PAK6, PBRM1, PLEKHA1, PPA2, PPP1R12A, RABEP1, RAC1, RICTOR, RPS23, RPS6KB1, RRP7A, SETD6, SLC22A17, SLC25A27, SLC25A29, SLC2A8, SLC30A9, SLC33A1, SLC38A1, SMAD5, SNCA, STRBP, SULT1A1, SYNE1, TARBP1, TBC1D17, TET2, TGOLN2, THAP5, TIMM10, TMEM14B, TMEM91, TPRKB, TTLL7, UBE2E3, USP34, USP4, VPS29, ZBED11, ZBTB38, ZHX3, ZSWIM7
Column: 41588_2026_2758_MOESM3_ESM.xlsx-Table_19-Unnamed_1; 41588_2026_2758_MOESM3_ESM.xlsx-Table_20-Unnamed_2; 41588_2026_2758_MOESM3_ESM.xlsx-Table_21-Unnamed_1

Genes (9): ANKH, ATL2, CNTNAP2, ID1, MAP3K7, MAPT, SNCA, SRSF10, SUPT4H1
Column: 41588_2026_2758_MOESM3_ESM.xlsx-Table_24-Supplementary_Table_24_qPCR_primers_used_for_examining_nuclear_cytoplasmic_difference_experiments

Genes (5): ANKH, ATL2, CNTNAP2, MAP3K7, MAPT
Column: 41588_2026_2758_MOESM6_ESM.xlsx-ext_4h_SourceData-Unnamed_1

Paper: PMC13754597
